Paper: PMC9886283 (part 140 of 238)
Gene lists read by software from the paper's tables and supplementary files (Rummagene). Names were converted to human gene symbols, whatever the organism studied; row order is not kept.

Column: Table1.XLSX-target_module_dn_symbol-Unnamed_96
Caption: Click here for additional data file
Genes (2407): A2M AAAS AAGAB AATF ABCA7 ABCC1 ABCC8 ABCD1 ABCF1 ABCF3 ABHD10 ABHD14A ABLIM3 ACACB ACADSB ACAT1 ACAT2 ACD ACE ACLY ACOT11 ACOT7 ACOT8 ACOT9 ACSL3 ACSS3 ACTMAP ACTN1 ACTR1B ACTR6 ACVRL1 ACYP1 ADAM10 ADAM8 ADAMDEC1 ADAMTS2 ADAMTS6 ADAMTSL2 ADAP2 ADCK2 ADGRB2 ADGRB3 ADGRE5 ADGRG1 ADI1 ADIPOR1 ADISSP ADK ADNP2 ADO ADORA2B ADPGK ADPRH ADSL AEBP1 AFG3L2 AFTPH AGA AGBL5 AGPAT4 AGPAT5 AGRN AHCYL2 AHNAK2 AIDA AIFM1 AK1 AK2 AKAP5 AKAP6 AKAP7 AKAP8 AKAP9 AKIRIN1 AKR1A1 AKR1B1 AKR1B10 AKR7A2 AKT1 AKTIP ALDH18A1 ALDH1B1 ALDH3B1 ALDH3B2 ALG6 ALKBH4 ALOX5AP ALOXE3 ALPK1 AMD1 AMFR AMIGO2 AMMECR1 AMOT AMOTL2 AMPD3 ANAPC2 ANAPC5 ANGPT2 ANGPTL4 ANK2 ANKRA2 ANKRD11 ANKRD17 ANKRD28 ANO2 ANP32B ANP32E ANXA2 ANXA4 ANXA5 ANXA7 AOAH AOC3 AOX1 AP1G1 AP2B1 AP2S1 AP4E1 AP5Z1 APBA3 APBB1 APH1A APIP APLP2 APOBEC3C APOBR APP AQP1 AQP4 AQP5 AR ARF1 ARFIP2 ARHGAP10 ARHGAP12 ARHGAP15 ARHGAP35 ARHGAP44 ARHGDIG ARHGEF12 ARHGEF17 ARHGEF4 ARID3B ARID4A ARK2N ARL15 ARL3 ARL4A ARL4D ARL5A ARL6IP1 ARL6IP4 ARL6IP5 ARMC1 ARMC9 ARMCX1 ARMCX4 ARMCX6 ARNT2 ARPC1A ARPC1B ARPP19 ARPP21 ARSA ART3 ART4 ASAP2 ASB1 ASCC3 ASF1A ASF1B ASH1L ASH2L ASIC3 ASL ASMTL ASNSD1 ASPM ASXL1 ATAD2 ATF1 ATF4 ATF5 ATF6 ATF6B ATM ATN1 ATOX1 ATP1B2 ATP2A2 ATP2A3 ATP2B2 ATP2B3 ATP5F1A ATP5F1B ATP5IF1 ATP5MC3 ATP5MF ATP5PD ATP6V0B ATP6V0E2 ATP6V1A ATP6V1E1 ATP6V1G1 ATP7A ATRNL1 ATXN2 ATXN7 AURKA AURKAIP1 AVPR1A AXL B2M B3GALT4 B3GAT1 B4GALT3 B4GALT5 B4GALT7 B4GAT1 B9D1 BAALC BACH1 BAG1 BAG3 BANF1 BASP1 BBS7 BBX BCAM BCAP31 BCAT1 BCAT2 BCL2L13 BCL7B BDH1 BDH2 BECN1 BGN BHLHE41 BHMT2 BID BIK BIN3 BIRC3 BIRC5 BLCAP BLM BLMH BLNK BLVRA BMP2K BNC1 BNIP3L BPHL BRCA1 BRD3 BRD3OS BRD4 BRD8 BRF2 BRINP1 BSPRY BTBD2 BUB1 BUB1B BUD23 BUD31 BZW1 BZW2 C11orf68 C14orf93 C1QBP C1S C1orf50 C2CD5 C2orf42 C2orf68 C3 C4BPB C5orf15 C9orf40 CA12 CA4 CA5B CAB39 CACFD1 CACNG3 CACTIN CAD CALCOCO1 CALY CAMK1D CAMK2B CAMK2N1 CAMKV CAMLG CAMSAP1 CAPN11 CAPN7 CAPNS1 CAPZA2 CARD14 CARF CASC3 CASP1 CASP3 CASP6 CASP7 CASP9 CAT CAV1 CBFA2T2 CBFB CBLC CBS CBX4 CBX8 CBY1 CC2D1A CCDC15 CCDC177 CCDC186 CCDC57 CCDC6 CCDC85B CCK CCN1 CCN4 CCNA2 CCNB2 CCNC CCND3 CCNG1 CCNI CCNJL CCNT2 CCP110 CCPG1 CCR1 CCR4 CCRL2 CCT3 CCT4 CCT5 CCT6A CCT7 CCT8 CD151 CD160 CD164 CD209 CD2BP2 CD320 CD6 CD8A CD93 CDC123 CDC20 CDC25A CDC25B CDC34 CDC42 CDC42EP3 CDC45 CDC7 CDCA4 CDH13 CDH16 CDH2 CDH22 CDH5 CDIP1 CDK1 CDK2AP1 CDK8 CDKL3 CDKN1B CDKN1C CDKN2C CDKN3 CDR2 CEACAM1 CEBPA CEBPD CELF2 CELF3 CELSR2 CEMIP2 CENPF CENPM CEP104 CEP162 CEP164 CEP295 CEP43 CEP76 CEP83 CEP85 CERS4 CETN3 CFAP45 CFAP74 CFB CFD CFI CGRRF1 CHAF1B CHD1L CHD8 CHERP CHIC2 CHKB CHL1 CHMP1B CHMP5 CHMP7 CHPT1 CHST10 CHST3 CHST8 CHUK CIB2 CIDEC CIRBP CLASP2 CLASRP CLCN5 CLDN15 CLEC11A CLEC5A CLIC1 CLIC3 CLIC4 CLINT1 CLIP3 CLN8 CLPP CLSTN1 CLTA CLUH CMC2 CNDP2 CNIH4 CNKSR1 CNN2 CNNM2 CNNM4 CNP CNTN1 COA1 COA3 COASY COG4 COL14A1 COL15A1 COL1A2 COL8A1 COL8A2 COLGALT1 COLQ COMMD4 COMMD9 COPS5 COPS7A COPZ1 COQ2 COQ9 CORIN CORO1C COTL1 COX11 COX15 COX5A COX6A1 COX6B1 COX7A2L COX8A COXFA4L2 CPE CPLANE1 CPQ CPSF6 CRABP2 CRAT CREB3L2 CRHR1 CRK CRLF3 CROCC CRTAP CRY2 CRYBG2 CRYZ CSF2 CSF3 CSNK2A1 CSNK2A2 CSRNP2 CSTB CSTF1 CSTF2 CSTPP1 CTDSP1 CTDSP2 CTF1 CTNND1 CTR9 CTRL CTSA CTSH CTSL CTSV CUEDC2 CUL2 CUL7 CUTC CXCR3 CYB5R4 CYCS CYP3A4 CYTH1 CYTH4 CZIB DAAM2 DAGLA DALRD3 DBF4 DBF4B DBR1 DBT DCAF4 DCPS DCTD DCTN2 DCTN5 DCTPP1 DDB2 DDI2 DDX11 DDX18 DDX24 DDX3Y DDX47 DDX50 DECR1 DEGS1 DENND1B DENND2A DENND2D DENND6B DEPTOR DERA DERL2 DESI2 DET1 DGKD DGKZ DHCR7 DHFR DHPS DHX15 DHX34 DHX35 DHX38 DHX57 DIAPH1 DIAPH2 DICER1 DIDO1 DIMT1 DIPK1A DIPK2B DIRAS3 DIXDC1 DKC1 DLC1 DLD DLG3 DLX5 DMAC2 DMXL1 DNAH6 DNAI2 DNAI4 DNAJA1 DNAJA3 DNAJC1 DNAJC11 DNAJC4 DNAJC7 DNAJC8 DNAJC9 DNALI1 DNASE1 DNM1L DNMT1 DNMT3A DNMT3B DOC2A DOCK10 DOCK4 DOK5 DOLPP1 DONSON DOP1A DPAGT1 DPYSL2 DRAP1 DROSHA DSE DTL DUS1L DUSP12 DUSP14 DUSP4 DUSP8 DVL1 DVL2 DYNC2H1 DYNLRB1 DZIP1 EAPP EBNA1BP2 ECD ECH1 ECHDC2 ECHDC3 ECI1 EDIL3 EED EEF1A2 EGFL6 EIF2D EIF3I EIF3M EIF4A1 EIF4A3 EIF4E EIF4EBP1 EIF4G2 EIF5A EIF5A2 EIF5B EIF6 ELL2 ELMO3 ELOC ELOVL1 ELOVL6 EMC6 EMC8 EMCN EMID1 EML1 EML3 EMP3 EN1 ENDOG ENDOU ENOPH1 ENTPD1 ENTPD4 ENTPD6 ENTPD7 ENTR1 ENTREP1 ENY2 EOLA2 EPB41L1 EPB41L2 EPB41L5 EPHA5 EPHB1 EPOR EPRS1 ERBB2 ERBB4 ERCC2 ERCC6L ERICH1 ERN1 ERO1B ESD ESPL1 ESR2 ESRP2 ETFB ETHE1 ETV3 ETV6 EXOC7 EXOSC2 EXOSC7 EXOSC8 EXOSC9 EXT1 EXTL3 EYA3 EYA4 EZH2 F13A1 F3 F8 FABP5 FADS2 FAF2 FAHD2A FAM110D FAM114A1 FAM120A FAM168B FAM50A FAM53C FANCC FANCE FAT1 FAU FBL FBLN2 FBXL14 FBXL4 FBXO5 FBXW11 FBXW2 FBXW4 FCER1G FCN3 FEN1 FERMT1 FFAR3 FGF14 FH FHL1 FHL2 FICD FILIP1L FKBP1A FKBP3 FKBP9 FLI1 FLNC FLOT1 FLOT2 FLT1 FMO3 FN3KRP FNBP1L FNBP4 FNDC3A FOSB FOXC2 FOXE1 FOXM1 FOXO4 FOXRED2 FRMPD4 FST FSTL3 FTL FUS FUT8 FXR2 FXYD3 FYCO1 FZD2 FZD9 G3BP1 G3BP2 GAA GABARAPL1 GABRB3 GADD45A GADD45GIP1 GAK GAL3ST4 GALE GALK2 GALNT10 GALNT11 GALNT2 GAMT GANAB GAR1 GART GAS1 GATD3 GBP2 GCHFR GCK GCLC GDF15 GDI2 GEMIN2 GEMIN4 GET1 GFPT1 GFUS GGT1 GINS1 GINS4 GIPC1 GJA5 GLOD4 GLRX GLRX3 GLUL GMEB1 GMEB2 GMFB GMFG GMNN GNA13 GNAI2 GNAS GNB1 GNE GNG13 GNG5 GNLY GNPAT GNPDA1 GOLGA2 GOLGA4 GOLGB1 GORASP2 GPAA1 GPC1 GPC4 GPD1 GPM6A GPN3 GPR143 GPR161 GPR3 GPX4 GRB7 GREM1 GREM2 GRHPR GRIA1 GRIA4 GRIK4 GRIN1 GRINA GRK3 GRP GRPEL1 GRSF1 GSTA3 GSTZ1 GTF2A2 GTF2E1 GTF2H5 GTF3A GTF3C5 GTPBP2 GUSB GZMK GZMM H1-3 H2AC6 H2AZ1 H2BC21 HACD2 HACD3 HADHA HAPLN2 HAT1 HAUS4 HAX1 HBP1 HDAC1 HDAC2 HDAC5 HDC HEATR1 HECTD3 HERPUD1 HES2 HGH1 HIC2 HIGD1A HIGD2A HIKESHI HINFP HIRA HIRIP3 HJURP HK3 HLA-DOA HLA-DQA1 HLA-DQB2 HLA-DRB1 HLCS HMG20B HMGA1 HMGB2 HMGCR HMGCS1 HMGN2 HMGN3 HMGN5 HMMR HMOX1 HNRNPA3 HNRNPD HNRNPH1 HNRNPR HOMER1 HOXA3 HOXB3 HOXB5 HOXB7 HOXC11 HOXC13 HPF1 HPRT1 HPS1 HR HRAS HS3ST2 HS3ST3A1 HS6ST1 HSBP1 HSD17B11 HSD17B12 HSD17B8 HSDL2 HSF1 HSF4 HSP90AA1 HSPA1A HSPA2 HSPA6 HSPA8 HSPB1 HSPB6 HSPD1 HSPH1 HTATSF1 HTR2A HYAL1 HYAL4 IARS1 IARS2 IBTK ICAM2 ICAM3 ICAM5 ICMT IDH2 IDH3A IDH3G IER3 IFI35 IFI6 IFT38 IFT52 IFT70A IGSF9B IK IKBKG IL11RA IL12RB2 IL17RB IL1R2 IL1RN IL21R IL22RA1 IL24 IL4R IL6 IL7R ILF2 ILK ILRUN IMPA1 IMPDH2 INA ING2 INKA2 INO80B INPP5B INPP5F INPP5K IPO13 IPO7 IPO8 IPPK IQSEC2 IQSEC3 IRAK4 IREB2 IRS2 IRX5 ISOC1 ISOC2 ITGA5 ITGB4 ITGBL1 ITIH3 ITK ITM2B ITPK1 ITPR3 ITSN1 ITSN2 JADE1 JADE2 JADE3 JHY JMJD6 JPT1 KANSL1L KAZN KCNA1 KCNC1 KCNC4 KCNH2 KCNJ16 KCNJ2 KCNJ3 KCNJ9 KCNK15 KCNK2 KCNK5 KCNMB3 KCNN2 KCNQ2 KCTD13 KCTD14 KCTD5 KDM2A KDM3A KDM6A KHDRBS1 KIF14 KIF15 KIF18B KIF20A KIF22 KIF2C KIF3B KIF4A KIRREL1 KLF12 KLF13 KLF4 KLHDC2 KLHL24 KLRD1 KLRG1 KNL1 KPNA2 KPNA3 KRT10 KRT17 KRT18 KRT2 KRT23 KRT32 KRT37 KRT76 KTN1 KYAT1 L3MBTL1 LACTB2 LAMB3 LAMC1 LAMP1 LARP4 LARS2 LATS1 LAX1 LBH LBR LCK LCOR LDB1 LDHB LEP LFNG LGALS1 LGALS3BP LGR4 LIAS LIFR LIG1 LILRB4 LIN37 LMAN1 LMAN2 LMF1 LMO2 LONRF3 LOX LPAR6 LRIG2 LRP12 LRPAP1 LRRC23 LRRC36 LRRC59 LRRFIP1 LRRTM4 LSG1 LSM14A LSM14B LSM3 LSM4 LSM5 LST1 LTBP1 LUC7L LY6E MAD1L1 MAD2L1 MAGED1 MAK MAK16 MAML1 MAN1A1 MAN1B1 MAP1LC3B MAP2 MAP2K6 MAP3K10 MAP3K11 MAP3K13 MAP4 MAPK11 MARCKSL1 MARF1 MARK1 MAT2A MATN1 MATR3 MAU2 MAX MAZ MBD4 MBNL1 MBTD1 MCC MCCC2 MCF2 MCM10 MCM4 MCM7 MCOLN3 MCTS1 MCUR1 MDC1 MDH1 MDM4 ME1 MEAK7 MED13 MED16 MED18 MED21 MED4 MED6 MED7 MED8 MEF2D MELK MEN1 MEST METRN METTL13 METTL17 METTL4 METTL5 METTL9 MFAP1 MFAP3L MFNG MGLL MGRN1 MGST2 MIA2 MICU1 MID1IP1 MID2 MIER2 MIF MILR1 MINDY3 MIS18A MLEC MLH1 MLX MLYCD MMP15 MMP2 MMP28 MMS19 MNAT1 MOBP MON1B MPG MPI MPRIP MPZL1 MRAS MRGBP MRPL12 MRPL17 MRPL23 MRPL24 MRPL3 MRPL33 MRPL42 MRPL57 MRPL58 MRPL9 MRPS11 MRPS12 MRPS16 MRPS2 MRPS27 MRPS28 MRPS30 MRPS33 MRPS35 MRPS7 MRTFA MRTO4 MS4A2 MSH2 MSMO1 MSN MSR1 MSRB2 MT1F MTA1 MTCH2 MTFR1 MTHFD1 MTHFD2 MTHFSD MTMR9 MTO1 MTOR MTRR MTSS2 MVP MXD1 MXD4 MXRA8 MYBL2 MYBPH MYC MYCBP MYCBP2 MYCL MYD88 MYL12B MYL6 MYLK3 MYO1C MYO1F MYO6 MYO9B MYOZ2 MZB1 N4BP2L2 NAA50 NAAA NAALADL1 NAB1 NADSYN1 NAE1 NAGPA NAP1L1 NAPA NASP NBN NCAPG NCAPG2 NCAPH NCAPH2 NCOR2 NDFIP1 NDOR1 NDRG4 NDUFAB1 NDUFAF1 NDUFAF3 NDUFB7 NDUFC1 NDUFV1 NEB NEK11 NEK9 NETO2 NFAT5 NFE2L1 NFE2L3 NFU1 NHERF2 NHLH1 NHLH2 NIF3L1 NIPA2 NIPBL NIPSNAP1 NIT1 NIT2 NKG7 NKRF NKX3-1 NLGN4Y NLRX1 NMRK1 NNMT NOAZFP NOC2L NOC3L NOL11 NOL4 NOL8 NOLC1 NONO NOP16 NOP53 NOP56 NOSIP NOVA2 NOX4 NPDC1 NPLOC4 NPM1 NPTX2 NPY NQO2 NR0B2 NR2C2 NR2F2 NRBP1 NRDE2 NRG2 NRIP1 NRL NSA2 NT5E NT5M NUAK1 NUCB2 NUCKS1 NUCLEOLIN NUDCD3 NUDT6 NUP107 NUP37 NUP43 NUP54 NUP58 NUP62 NUP85 NUP88 NUP93 NUSAP1 NXN NXPH3 NXT1 NYNRIN OARD1 ODC1 OGN OIP5 OLFML1 OLIG2 OPN3 OR10H3 OR12D2 OR12D3 ORAI3 ORC2 ORMDL2 OSBPL1A OSER1 OSGIN2 OTUD3 OXA1L OXLD1 OXSM P2RX4 P3H1 P4HA2 PACS2 PAF1 PAFAH1B1 PAFAH1B3 PAFAH2 PAICS PALB2 PANK3 PAOX PAPOLA PARD6A PARP1 PARP11 PARP2 PARP4 PASK PATJ PAXBP1 PAXIP1 PBK PCCB PCDH7 PCF11 PCLAF PCM1 PCMT1 PCNA PCNX2 PCNX4 PCSK1N PCSK2 PCYOX1 PCYOX1L PCYT1B PDAP1 PDCD5 PDCL PDE1C PDE2A PDE4A PDE5A PDE6B PDE7B PDE9A PDGFA PDGFC PDHX PDIA2 PDIA3 PDIA5 PDK3 PDS5A PDYN PDZD8 PDZRN4 PEPD PEX10 PEX5L PFAS PFDN1 PFDN2 PFDN5 PFKL PFN1 PGAM1 PGAP6 PGBD5 PGK1 PGM1 PGPEP1 PGRMC1 PHB1 PHC3 PHGDH PHKG1 PHKG2 PHTF1 PI4K2A PI4KB PIAS1 PIDD1 PIGC PIGN PIGP PIK3C3 PIM2 PIP4K2B PITPNA PITPNM1 PITRM1 PJA2 PKD2 PKMYT1 PKP2 PLA2G15 PLA2G4A PLA2G5 PLA2G6 PLA2R1 PLAAT1 PLAC8 PLAG1 PLD1 PLEKHA5 PLEKHF1 PLEKHG3 PLEKHH3 PLEKHM1 PLEKHO1 PLOD2 PLP1 PLPPR1 PLPPR2 PLVAP PLXNA1 PLXNA2 PLXNB3 PLXND1 PMAIP1 PMEPA1 PML PMM2 PMP22 PMPCA PMPCB PNP PNPLA4 POFUT1 POLA1 POLA2 POLB POLD1 POLD2 POLD4 POLDIP2 POLE POLE3 POLH POLR1C POLR2A POLR2D POLR2F POLR2G POLR2H POLR2I POLR2K POLR2L POLR3G POLR3K POMP POP1 POP4 POPDC2 POT1 POU2AF1 POU3F3 PPA1 PPARA PPAT PPCDC PPFIA2 PPIA PPIE PPIH PPOX PPP1R12A PPP2CA PPP2CB PPP2R2A PPP2R2B PPP2R3C PPP2R5A PPP2R5B PPP2R5C PPP4R2 PPP6C PRAF2 PRAMEF10 PRC1 PRCC PRDM1 PRDM5 PRDX3 PREB PRELP PREP PRF1 PRG4 PRIM1 PRKAA2 PRKAB2 PRKAG1 PRKAG2 PRKCA PRKCD PRKCH PRKCZ PRKD3 PRKDC PRKX PRMT1 PRMT3 PRMT5 PROZ PRPF18 PRPF31 PRPF4 PRPS2 PRPSAP2 PRR36 PRR7 PRRC1 PRRC2A PRRG4 PRSS23 PRUNE2 PRX PSIP1 PSKH1 PSMA3 PSMA4 PSMB10 PSMB2 PSMB3 PSMB8 PSMC2 PSMC4 PSMD1 PSMD11 PSMD2 PSMD3 PSMD4 PSMD6 PSME1 PSME4 PSMG1 PTBP1 PTCD1 PTGDS PTK7 PTOV1 PTPA PTPN11 PTPN22 PTPRE PTPRF PTPRH PTPRK PTTG1 PUF60 PUM1 PUS7L PWP2 PYCR1 PYGB QDPR R3HCC1 RAB22A RAB26 RAB27A RAB3B RAB3GAP2 RAB5A RABAC1 RACGAP1 RACK1 RAD21 RAD23A RAD51 RAD51AP1 RAD9A RAE1 RAN RANBP17 RAP2B RAPGEF3 RAPGEF5 RAPSN RASAL1 RASSF8 RBBP4 RBBP7 RBCK1 RBFA RBM14 RBM15 RBM23 RBM26 RBM28 RBM42 RBM47 RBM6 RBM8A RBMS3 RBPMS RC3H2 RCN1 RCN3 REEP1 REEP2 REEP5 REM1 REPIN1 RER1 RETREG3 RFC1 RFC2 RFNG RFPL2 RFX3 RGS11 RGS12 RGS16 RGS19 RGS2 RGS3 RGS6 RHBDF1 RHBG RHOA RHOD RIGI RIOK2 RIPK2 RIPOR1 RIT1 RITA1 RLN2 RNASE6 RND2 RNF10 RNF114 RNF122 RNF125 RNF128 RNF13 RNF167 RNF187 RNF19A RNF4 RNF41 RNMT ROBO1 RPA1 RPA2 RPA3 RPA4 RPAP2 RPF1 RPGR RPH3AL RPL13A RPL14 RPL15 RPL18 RPL19 RPL24 RPL26 RPL26L1 RPL27A RPL30 RPL31 RPL32 RPL34 RPL36 RPL36AL RPL37 RPL4 RPL41 RPL7A RPL8 RPLP0 RPLP1 RPN1 RPN2 RPP30 RPS12 RPS15A RPS2 RPS23 RPS27A RPS27L RPS3 RPS4X RPS4Y1 RPS6KA1 RPS6KA6 RPS7 RPSA RRAGC RRAS2 RRM1 RRM2 RRP1B RRP7A RSL1D1 RSPH14 RSRC2 RTCA RTN2 RTN3 RUSF1 RUVBL1 RWDD1 RXYLT1 RYR2 S100A11 S100A13 S100A5 S100A6 SAC3D1 SACM1L SACS SAMD4B SAMM50 SAP30 SARAF SARDH SAXO6 SCAF11 SCAF8 SCAMP2 SCAMP3 SCAP SCCPDH SCG3 SCGB1D2 SCML1 SCML2 SCN1B SCN4A SCNM1 SCNN1D SCO2 SDC1 SDHB SDR39U1 SDS SEC13 SEC14L5 SEC23IP SEC31A SEC31B SEC61A1 SEC61B SEC63 SECISBP2L SEH1L SELENBP1 SEMA3A SERBP1 SERF2 SERGEF SERPINB13 SERPINB9 SERPINE1 SETD1A SETD2 SETD6 SETDB1 SEZ6L SF3B2 SF3B4 SFPQ SFRP1 SFXN1 SGCA SGCB SGCD SGCE SH3BGR SH3BP2 SHB SHFL SHOC2 SHOX2 SHROOM2 SIGIRR SIGLEC8 SIL1 SINHCAF SIT1 SKA1 SKIC8 SKP1 SLAMF8 SLC11A2 SLC12A2 SLC12A6 SLC12A7 SLC15A2 SLC16A2 SLC16A3 SLC22A17 SLC22A3 SLC25A28 SLC25A4 SLC25A44 SLC25A46 SLC25A6 SLC27A3 SLC27A5 SLC31A1 SLC34A2 SLC35A1 SLC35B1 SLC35D1 SLC35F2 SLC37A4 SLC38A1 SLC38A2 SLC39A4 SLC39A6 SLC52A1 SLC6A11 SLC6A8 SLC75A1 SLC7A10 SLC7A4 SLC7A6 SLC7A8 SLC8A1 SLC9A7 SLC9A8 SLCO1A2 SLCO2B1 SLIRP SLITRK2 SMAD1 SMARCA1 SMARCA4 SMARCD1 SMARCD2 SMARCE1 SMC2 SMC3 SMC4 SMC5 SMC6 SMG1 SMNDC1 SMPDL3B SMURF1 SNAI2 SNAP29 SNAPC4 SNCAIP SNCG SNF8 SNRNP200 SNRNP35 SNRNP40 SNRPA SNRPB SNRPB2 SNRPD2 SNRPE SNRPF SNRPN SNU13 SNX13 SNX24 SNX6 SNX7 SOCS1 SOD2 SON SOX3 SOX4 SOX5 SP4 SPAG16 SPAG7 SPAG9 SPATS2L SPCS1 SPCS3 SPDL1 SPHK1 SPIDR SPON1 SPR SPRED2 SPRY1 SPTB SPTBN5 SPTLC1 SPTLC2 SREBF1 SRI SRRD SRRM2 SRRT SRSF3 SRSF6 SRSF7 SSBP1 SSH1 SSNA1 SSR1 SSRP1 SST SSX7 ST18 ST3GAL2 ST6GAL1 STAB1 STAG3 STAMBP STARD7 STAT5A STAU2 STEEP1 STIM1 STK10 STK24 STK25 STK38L STMN1 STOML2 STON1 STT3A STUB1 STX16 STXBP1 SUCLG1 SUGP2 SUOX SUPT5H SUPV3L1 SURF1 SUV39H1 SUZ12 SYNE1 SYNM TACC3 TADA3 TAF1B TAF4B TAF5L TAF6L TAF9B TAGLN2 TALDO1 TAPBP TARBP2 TARS2 TAS2R16 TASOR TAX1BP3 TBC1D15 TBC1D17 TBC1D30 TBC1D31 TBC1D4 TBCB TBK1 TBL1X TBL2 TBR1 TBX3 TBX5 TBX6 TCEAL4 TCERG1 TCF3 TCN2 TCOF1 TCP1 TCP11L1 TDP1 TECR TEDC2 TEF TELO2 TENT4A TENT5C TERF2IP TESK1 TFAP4 TFB1M TFB2M TFDP1 TFEC TFPI TGFA TGFBRAP1 TGIF2 THADA THAP1 THAP11 THBS2 THBS3 THNSL2 THTPA TIAM1 TIMM17A TIMM17B TIMM44 TIMM8B TIMM9 TIMP1 TIMP4 TIPIN TJP1 TJP3 TKT TLCD3A TLE1 TLR2 TM2D1 TM2D3 TM4SF1 TM4SF5 TM6SF1 TMBIM6 TMED1 TMED10 TMED2 TMED5 TMED9 TMEM106B TMEM109 TMEM123 TMEM127 TMEM131 TMEM14A TMEM14B TMEM151B TMEM158 TMEM160 TMEM183A TMEM184B TMEM204 TMEM208 TMEM230 TMEM258 TMEM259 TMEM268 TMEM35A TMEM40 TMEM50A TMEM59L TMEM8B TMEM97 TMLHE TMOD1 TMPO TMT1A TMX1 TNC TNFAIP2 TNFAIP6 TNFRSF10D TNFRSF11A TNFRSF1A TNFRSF21 TNFRSF4 TNFSF14 TNIK TNIP1 TNMD TNNI3K TNNT3 TNRC6B TOLLIP TOM1L1 TOMM22 TOMM34 TOMM70 TOX4 TP53 TP53BP1 TP53I11 TPI1 TPM1 TPPP TPST2 TRA2B TRABD TRAF3 TRAF4 TRAK1 TRAK2 TRAM2 TRAPPC2 TRAPPC2L TRAPPC3 TREM2 TRIAP1 TRIB3 TRIM13 TRIM15 TRIM21 TRIM28 TRIM29 TRIM3 TRIM32 TRIM37 TRIM45 TRIM46 TRIM5 TRIP11 TRIP13 TRMT1L TRPC6 TSEN2 TSEN34 TSN TSNAX TSPAN14 TSPAN2 TSPAN5 TSPAN6 TSPAN7 TSPYL1 TSPYL5 TSR3 TTBK2 TTC27 TTC31 TTC4 TTLL1 TTLL4 TUBA1A TUBA1B TUBA4A TUBB3 TUBB4B TUBB6 TUBG1 TULP3 TWF2 TWSG1 TXN TXNDC15 TXNDC9 TXNL4A TXNRD1 TYMS TZMP1 U2AF1 U2AF2 U2SURP UBA2 UBAP1 UBE2A UBE2C UBE2D4 UBE2G1 UBE2I UBE2L6 UBE2S UBE2Z UBE3C UBP1 UBR2 UCK2 UFD1 ULBP2 ULK1 UMPS UNC119B UNC13A UNC5B UNC93B1 UNG UPF1 UQCR10 UQCRC1 URB1 URM1 USF2 USO1 USP12 USP20 USP21 USP22 USP27X USP47 USP48 USP9X UTP11 UTP14A UXT VAC14 VAPA VAPB VAT1 VBP1 VCP VDAC1 VDAC2 VDAC3 VEGFA VGLL4 VILL VIM VPS13B VPS13D VPS35 VPS39 VPS4A VPS54 VPS72 VPS9D1 VRK1 VRK2 VSIG4 VSNL1 VTI1B VWA1 WARS1 WASHC4 WASHC5 WBP11 WBP4 WDHD1 WDR19 WDR3 WDR43 WDR6 WDR62 WDR82 WIPF2 WIPI1 XBP1 XCL1 XPNPEP2 XPO1 XPO6 XYLT2 YARS1 YBX3 YEATS2 YIF1A YIPF2 YIPF4 YKT6 YLPM1 YME1L1 YRDC YTHDC1 YTHDF2 YY1 ZBED2 ZBP1 ZBTB11 ZBTB16 ZBTB3 ZBTB39 ZC2HC1C ZC3H3 ZCCHC10 ZCCHC24 ZDHHC7 ZER1 ZFHX2 ZFP36L1 ZFP36L2 ZFP37 ZFPM2 ZFR2 ZFTRAF1 ZFYVE26 ZKSCAN7 ZKSCAN8 ZMYM4 ZNF117 ZNF132 ZNF135 ZNF146 ZNF154 ZNF180 ZNF207 ZNF22 ZNF225 ZNF234 ZNF250 ZNF263 ZNF268 ZNF274 ZNF281 ZNF3 ZNF331 ZNF33B ZNF35 ZNF391 ZNF428 ZNF430 ZNF44 ZNF444 ZNF451 ZNF460 ZNF484 ZNF500 ZNF512B ZNF529 ZNF551 ZNF552 ZNF580 ZNF593 ZNF609 ZNF667 ZNF668 ZNF711 ZNF76 ZNF768 ZNF783 ZNF787 ZNRD2 ZSCAN12 ZSWIM8 ZWINT ZXDC
